Paper: PMC7409661
Gene lists read by software from the paper's tables and supplementary files (Rummagene). Names were converted to human gene symbols, whatever the organism studied; row order is not kept.

Column: 12935_2020_Article_1457.nxml--Gene
Caption: Many other genes experienced a significant trend correlating to HPRT expression (Table **1**)  HPRT gene correlations to 109 genes in 79 human malignant B cell lines in the CCLE datasetXRCC2BRCA1PIK3CAMSH2MSH6WDYHV1AK7BLMHPRKD2PTGS2TCF7L2CDH1IL6RMC1RAMPD1TLR6BAK1
Genes (17): PTGS2, AK7, BRCA1, PIK3CA, MSH6, MSH2, MC1R, PRKD2, TCF7L2, CDH1, IL6R, XRCC2, AMPD1, BAK1, TLR6, BLMH, NTAQ1
